Paper: PMC12559107
Gene lists read by software from the paper's tables and supplementary files (Rummagene). Names were converted to human gene symbols, whatever the organism studied; row order is not kept.

Column: 12035_2025_Article_5221.nxml-Table_1-Gene
Genes (8): CACNB3 CTSS CYP21A2 EDEM2 FGFR1 IK NMB SERPING1

Column: 12035_2025_Article_5221.nxml-Table_2-Gene
Genes (6): CTSS EDEM2 FGFR1 IK NMB SERPING1

Column: 12035_2025_5221_MOESM1_ESM.xlsx-Supplement_Tab_2-Supplement_Tab_2_IVs_for_druggale_genes
Genes (2478): ABAT ABCA1 ABCA13 ABCA2 ABCA3 ABCA7 ABCB1 ABCB4 ABCB8 ABCC1 ABCC10 ABCC2 ABCC3 ABCC4 ABCC5 ABCC6 ABCG1 ABCG2 ABHD12 ABHD16A ABI3BP ABL1 ABL2 ACACA ACACB ACE ACKR1 ACLY ACP1 ACP2 ACP3 ACP5 ACP6 ACRBP ACTN1 ACTN4 ACVR1 ACVR1B ACVR1C ACVR2A ACVR2B ACVRL1 ADA ADA2 ADAM10 ADAM12 ADAM17 ADAM23 ADAM28 ADAM8 ADAM9 ADAMDEC1 ADAMTS1 ADAMTS10 ADAMTS13 ADAMTS17 ADAMTS2 ADAMTS4 ADAMTS5 ADAMTS6 ADAMTS8 ADAMTSL4 ADGRE2 ADGRE3 ADGRG1 ADGRG3 ADGRL1 ADH5 ADHFE1 ADK ADM ADM2 ADORA1 ADORA2A ADORA2B ADORA3 ADRA2A ADRB1 ADRB2 AEBP1 AGA AGER AGGF1 AGPAT2 AGRN AGRP AHCY AHR AIMP1 AKR1A1 AKR1B1 AKR1C1 AKR1C2 AKR1C3 AKT1 AKT2 AKT3 ALB ALCAM ALDH16A1 ALDH1A1 ALDH1A2 ALDH1B1 ALDH2 ALDH3A2 ALDH3B1 ALDH4A1 ALDH5A1 ALDH6A1 ALDH7A1 ALDH8A1 ALDH9A1 ALOX12 ALOX15 ALOX15B ALOX5 ALOX5AP ALPL AMD1 AMH AMPD3 AMY2B ANG ANGPT1 ANGPT2 ANGPT4 ANGPTL6 ANKK1 ANPEP ANTXR2 ANXA1 ANXA2 AOAH APAF1 APEX1 APH1A APH1B APOA2 APOBEC3A APOBEC3G APOD APOL1 APOM APP AQP1 ARNT ARSA ARSG ASGR1 ASIC1 ASIC3 ATF1 ATG4B ATG4C ATIC ATM ATP1A4 ATP1B1 ATP1B2 ATP1B3 ATP2A1 ATP2A2 ATP2A3 ATP2B2 ATP2B4 ATP2C1 ATP2C2 ATP7B ATR ATRAID ATRN AURKA AURKB AURKC AXIN2 AXL AZIN1 B2M B4GALT1 BACE1 BACE2 BAD BAMBI BCAM BCAT1 BCL2 BCL2A1 BCL2L1 BCL2L2 BCR BGLAP BICD1 BIRC2 BIRC3 BIRC5 BLK BLM BMP1 BMP2 BMP2K BMP4 BMP6 BMP8A BMP8B BMPR1A BMPR2 BOLA1 BOLA3 BPHL BPI BPNT1 BRAF BRCA1 BRD2 BRD3 BRPF3 BRSK1 BRSK2 BSG BST1 BST2 BTD BTLA BTN3A1 BTN3A2 BTN3A3 BTNL8 C1QA C1QB C1QC C1QTNF6 C1RL C2 C3 C4A C4B C4BPA C4BPB C5 C5AR1 C6orf120 C8G CA11 CA13 CA14 CA2 CA4 CA6 CA8 CACNA1A CACNA1C CACNA1D CACNA1E CACNA1H CACNA1I CACNA2D2 CACNA2D3 CACNA2D4 CACNB2 CACNB3 CACNB4 CACNG6 CACNG8 CAD CALCRL CALM1 CALM2 CALM3 CALU CAMK1 CAMK1D CAMK2D CAMK2G CAMK4 CAMKK1 CAMKK2 CAPN1 CAPN2 CAPNS1 CAPZA1 CAPZA2 CARM1 CASP1 CASP2 CASP3 CASP6 CASP7 CASP8 CASP9 CAT CATSPER1 CATSPER2 CBLN3 CBR1 CBR3 CCDC3 CCL2 CCL23 CCL25 CCL28 CCL3 CCL3L1 CCL3L3 CCL4 CCL4L1 CCL4L2 CCL5 CCL8 CCN2 CCNA1 CCNA2 CCNB1 CCND1 CCND2 CCND3 CCNE1 CCNE2 CCNH CCNT1 CCR1 CCR10 CCR2 CCR3 CCR4 CCR5 CCR6 CCR7 CCR8 CCR9 CCRL2 CD101 CD109 CD14 CD151 CD160 CD164 CD164L2 CD177 CD180 CD1A CD1B CD1C CD1D CD1E CD2 CD200 CD200R1 CD207 CD209 CD22 CD226 CD244 CD247 CD248 CD27 CD274 CD28 CD300A CD300C CD300E CD300LB CD300LD CD300LF CD302 CD320 CD33 CD34 CD36 CD37 CD38 CD3D CD3E CD3G CD4 CD40 CD44 CD46 CD47 CD48 CD5 CD52 CD53 CD55 CD58 CD59 CD6 CD63 CD68 CD69 CD7 CD70 CD72 CD79B CD81 CD82 CD83 CD84 CD86 CD8A CD8B CD9 CD93 CD96 CDA CDC25A CDC25B CDC42 CDC42BPA CDC42BPB CDC42BPG CDC7 CDCP1 CDH1 CDH13 CDH2 CDK10 CDK11A CDK11B CDK12 CDK13 CDK14 CDK15 CDK17 CDK18 CDK19 CDK2 CDK20 CDK3 CDK4 CDK5R1 CDK6 CDK7 CDK8 CDK9 CDKL1 CDKL3 CDKN1A CEACAM3 CEACAM6 CEL CELA1 CELSR1 CELSR2 CELSR3 CES1 CES2 CES4A CETP CFD CFH CGREF1 CHADL CHEK1 CHEK2 CHGB CHI3L1 CHI3L2 CHID1 CHIT1 CHL1 CHRFAM7A CHRNA10 CHRNA2 CHRNB1 CHRNB2 CHRNE CHST10 CHST11 CHST12 CHST13 CHST2 CHST8 CHSY1 CHUK CILK1 CILP CISD1 CKLF CLCF1 CLCN1 CLCN2 CLCN3 CLEC10A CLEC11A CLEC3B CLK4 CLSTN1 CLU CMKLR1 CNDP1 CNGA1 CNGA4 CNP CNR1 CNR2 CNTNAP3 COCH COL10A1 COL11A2 COL13A1 COL15A1 COL17A1 COL18A1 COL19A1 COL1A1 COL23A1 COL24A1 COL26A1 COL27A1 COL4A1 COL4A2 COL4A3 COL4A4 COL5A1 COL5A2 COL5A3 COL6A1 COL6A2 COL6A3 COL7A1 COL8A2 COL9A2 COL9A3 COLQ COMT COPA COQ8A COQ8B CORIN COXFA4 CPA3 CPA5 CPAMD8 CPM CPQ CPT1A CPT1B CPT2 CPXM1 CR1 CR1L CR2 CRB2 CREG1 CRELD2 CRHR2 CRIM1 CRISP2 CRISP3 CRISPLD2 CRTAM CRTAP CRY2 CSF1 CSF1R CSF2RB CSF3R CSK CSNK1A1 CSNK1A1L CSNK1D CSNK1E CSNK1G1 CSNK1G2 CSNK1G3 CSNK2A1 CSNK2A2 CST3 CST7 CTBS CTDSP1 CTLA4 CTNNB1 CTRC CTSA CTSB CTSC CTSD CTSE CTSF CTSG CTSH CTSK CTSS CTSW CTSZ CX3CR1 CXCL1 CXCL10 CXCL16 CXCL5 CXCL6 CXCL8 CXCL9 CXCR1 CXCR2 CXCR4 CXCR5 CXCR6 CYB5D2 CYB5R3 CYP11A1 CYP17A1 CYP1B1 CYP21A2 CYP24A1 CYP26B1 CYP27A1 CYP2C8 CYP2D6 CYP2E1 CYP2J2 CYP2R1 CYP2S1 CYP2U1 CYP46A1 CYP4B1 CYP4F12 CYP4F2 CYP4F22 CYP4F3 CYP4V2 CYP51A1 CYSLTR2 CYTL1 DAG1 DAGLA DAGLB DAPK1 DAPK2 DAPK3 DBH DCK DCLK2 DCPS DCT DDO DDOST DDR1 DEAF1 DEFA3 DEFA4 DERL1 DGAT1 DGCR6 DHCR7 DHFR DHFR2 DHODH DHRS1 DHRS12 DHRS13 DHRS3 DHRS4 DHRS4L2 DHRS7 DHRS7B DHRS9 DKK2 DKK3 DLD DLK1 DMKN DMPK DNAJB11 DNASE1 DNASE1L3 DNMT1 DNMT3A DNMT3B DNPEP DOT1L DPEP2 DPEP3 DPP4 DPP7 DPP8 DPP9 DPYD DRAXIN DRD4 DST DSTYK DUSP3 DUT DYRK1A DYRK1B DYRK2 DYRK4 EBPL ECE1 ECM1 ECRG4 EDAR EDEM2 EDN1 EDN3 EEF2 EFEMP2 EFNA1 EFNA5 EFTUD2 EGF EGFL8 EGLN1 EGLN2 EGLN3 EHMT1 EHMT2 EIF2AK1 EIF2AK2 EIF2AK3 EIF2AK4 EIF4A1 EIF4E EIF4H ELANE ELOVL6 EMC10 EMID1 EMILIN2 ENC1 ENDOU ENG ENGASE ENHO ENPP1 ENPP2 ENPP3 ENPP5 ENTPD1 ENTPD6 EP300 EPAS1 EPDR1 EPHA1 EPHA10 EPHA4 EPHB1 EPHB2 EPHB3 EPHB4 EPHB6 EPHX1 EPHX2 EPOR ERAP1 ERBB2 ERBB3 ERBIN ERCC5 EREG ERN1 ERO1A ERP29 ERP44 ESAM ESM1 ESR1 ESR2 ESRRA EVI2B EXTL2 F10 F11R F12 F13A1 F2R F2RL1 F2RL3 F5 F7 FAAH FAM20A FAM20C FAM3B FAM3C FARS2 FAS FASLG FASN FAT4 FBLN2 FBLN5 FBLN7 FBN1 FBN2 FBP1 FCAR FCER1A FCER2 FCGBP FCGR1A FCGR2A FCGR2B FCGR2C FCGR3A FCGR3B FCGRT FCN1 FCRL1 FCRL2 FCRL3 FCRL5 FCRL6 FCRLA FDFT1 FDPS FER FES FFAR2 FFAR3 FFAR4 FGF17 FGF2 FGF9 FGFBP2 FGFBP3 FGFR1 FGFR2 FGFR4 FGFRL1 FGL2 FGR FKBP11 FKBP15 FKBP1A FKBP1B FKBP2 FKBP4 FKBP7 FKBP9 FKRP FKTN FLRT1 FLT1 FLT3 FLT3LG FLT4 FMO4 FMO5 FN1 FNDC5 FNTA FNTB FOLR2 FOLR3 FOS FPGS FPR1 FPR2 FPR3 FST FSTL1 FSTL3 FSTL4 FUCA1 FUCA2 FURIN FXYD2 FYN FZD3 GAA GABBR1 GABRD GABRR2 GAK GALC GALE GALK1 GALNS GALNT1 GALNT2 GAN GANAB GANC GAPDH GART GAS6 GBA1 GBA2 GCK GCLC GDF10 GDF11 GDF15 GDF7 GDF9 GFER GFM1 GFM2 GFOD2 GFPT1 GGCX GGH GGPS1 GGT1 GGT5 GGT7 GH1 GHRL GIPR GLB1 GLIPR1L1 GLO1 GLP1R GLUL GMNN GNAS GNLY GNPTG GNRH1 GNS GP1BA GP5 GP9 GPA33 GPBAR1 GPC1 GPC2 GPD2 GPI GPLD1 GPM6A GPNMB GPR132 GPR135 GPR141 GPR146 GPR15 GPR153 GPR160 GPR161 GPR162 GPR17 GPR171 GPR18 GPR183 GPR19 GPR20 GPR25 GPR27 GPR3 GPR35 GPR42 GPR55 GPR65 GPR68 GPR75 GPR83 GPR84 GPR85 GPX1 GPX2 GPX3 GPX4 GPX7 GREM2 GRIK1 GRIK3 GRIK4 GRIN2D GRIN3A GRIN3B GRK3 GRK4 GRK5 GRK6 GRK7 GRM2 GRN GSK3B GSN GSR GSS GSTA4 GSTCD GSTK1 GSTM1 GSTM2 GSTM3 GSTM4 GSTM5 GSTO1 GSTO2 GSTP1 GSTT1 GSTZ1 GUCY1A1 GUCY2C GUCY2D GUSB GYPA GYPB GYPC GYPE GZMA GZMB GZMH GZMK GZMM H1-0 H1-2 H1-4 H3-3A H3-3B H3C2 H3C4 H3C6 H4C12 H4C16 H4C5 H4C8 H6PD HABP4 HAGH HAPLN3 HBEGF HCAR1 HCAR2 HCAR3 HCK HCN3 HDAC1 HDAC10 HDAC11 HDAC3 HDAC4 HDAC7 HDGF HEBP1 HEXA HFE HGF HIF1A HILPDA HIPK1 HIPK2 HIPK3 HKDC1 HLA-A HLA-B HLA-C HLA-DOB HLA-DPA1 HLA-DPB1 HLA-DQA2 HLA-DRA HLA-DRB1 HLA-DRB5 HLA-G HLCS HMGB1 HMGB2 HMGCR HMOX1 HNMT HNRNPA1 HP HPD HPGD HPGDS HPSE HPX HRAS HRH1 HRH4 HS3ST1 HSD17B1 HSD17B11 HSD17B14 HSD17B3 HSD17B7 HSD3B7 HSP90AA1 HSP90AB1 HSP90B1 HSPA1B HSPA5 HSPB1 HSPG2 HSPH1 HTR3A HTR3B HTR6 HTRA1 HTRA3 HTRA4 HTT HYAL3 IARS1 ICAM1 ICAM2 ICAM3 ICMT ICOS ICOSLG IDE IDO1 IFI30 IFIT1 IFITM1 IFNAR1 IFNAR2 IFNG IFNGR1 IFNGR2 IFNL1 IGF1R IGF2 IGF2R IGFALS IGFBP2 IGFBP3 IGFBP4 IGFBP6 IGFBP7 IGLL1 IGLL5 IGSF11 IGSF8 IK IKBKB IKBKE IL10 IL10RA IL10RB IL11RA IL12A IL12RB1 IL12RB2 IL15 IL15RA IL16 IL17D IL17RA IL17RB IL17RC IL17RE IL18 IL18BP IL18R1 IL18RAP IL1B IL1R1 IL1R2 IL1RAP IL1RN IL20RB IL21R IL23A IL24 IL27 IL2RA IL2RB IL31RA IL32 IL33R IL34 IL4 IL40 IL4I1 IL4R IL6 IL6R IL6ST IL7 IL7R ILK IMPA1 IMPA2 IMPDH1 IMPDH2 IMPG2 INHBB INSL3 INSR IRAK2 IRAK3 IRAK4 ISG15 ITGA1 ITGA10 ITGA2 ITGA3 ITGA4 ITGA5 ITGA6 ITGA7 ITGA9 ITGAD ITGAE ITGAL ITGAM ITGAV ITGAX ITGB1 ITGB2 ITGB3 ITGB5 ITGB7 ITIH2 ITIH3 ITIH4 ITK ITLN1 ITM2B ITPR1 ITPR2 ITPR3 IVNS1ABP JAG1 JAK1 JAK2 JAK3 JAM2 JAM3 JAML JUN KALRN KARS1 KAT2B KBTBD11 KBTBD2 KBTBD7 KBTBD8 KCNA2 KCNA3 KCNA6 KCNB1 KCNC3 KCNC4 KCNE1 KCNG1 KCNG2 KCNH2 KCNH3 KCNH8 KCNJ10 KCNJ11 KCNJ12 KCNJ15 KCNJ2 KCNK13 KCNK17 KCNK5 KCNK6 KCNK7 KCNMA1 KCNN3 KCNN4 KCNQ1 KCNQ4 KCNQ5 KCNS1 KCNT1 KDM1A KDM1B KDM4A KDM4C KDSR KEAP1 KHK KIF11 KIR2DL1 KIR2DL3 KIR2DL4 KIR2DS4 KIR3DL1 KIR3DL2 KISS1R KL KLF5 KLHL12 KLHL17 KLHL18 KLHL2 KLHL20 KLHL21 KLHL22 KLHL23 KLHL24 KLHL25 KLHL26 KLHL27 KLHL28 KLHL29 KLHL3 KLHL30 KLHL32 KLHL33 KLHL35 KLHL36 KLHL5 KLHL6 KLHL7 KLHL8 KLHL9 KLK1 KLK14 KLKB1 KLRB1 KLRC1 KLRC2 KLRD1 KLRK1 KMO KRT18 KRT8 KSR1 KYNU L3MBTL1 LACTB LAD1 LAG3 LAIR1 LAIR2 LAMA2 LAMA5 LAMB2 LAMB3 LAMC1 LAMC3 LAMP3 LAP3 LARS1 LATS2 LCAT LCN2 LCN8 LDHA LDHB LDLR LEAP2 LEFTY1 LEP LEPR LGALS1 LGALS3 LGALS3BP LGALS8 LGALS9 LGMN LGR4 LGR6 LIG1 LILRA1 LILRA2 LILRA3 LILRA4 LILRA5 LILRA6 LILRB1 LILRB2 LILRB4 LILRB5 LIMK1 LIMK2 LINGO2 LIPA LIPC LIPE LIPH LIPM LIPN LMAN1 LMCD1 LMNA LMTK1 LMTK2 LMTK3 LNPEP LOX LOXL2 LOXL3 LPAR1 LPAR2 LPAR3 LPAR5 LPAR6 LPL LRG1 LRP1 LRP8 LRPAP1 LRRC17 LRRC4 LRRC4B LRRK1 LRRK2 LRRN1 LRRN3 LSS LTA LTA4H LTB LTB4R LTB4R2 LTBP2 LTBP3 LTBP4 LTBR LTF LY75 LY86 LY9 LY96 LYG1 LYN LYPD5 LYZ MADCAM1 MAG MAK MAN1B1 MAN2B1 MANBA MANF MAP2K1 MAP2K2 MAP2K3 MAP2K4 MAP2K5 MAP3K1 MAP3K10 MAP3K11 MAP3K12 MAP3K13 MAP3K14 MAP3K2 MAP3K3 MAP3K4 MAP3K5 MAP3K6 MAP3K7 MAP3K8 MAP3K9 MAP4K1 MAP4K2 MAP4K4 MAP4K5 MAPK1 MAPK11 MAPK13 MAPK14 MAPK3 MAPK6 MAPK7 MAPK8 MAPK9 MAPKAPK2 MAPKAPK3 MAPKAPK5 MAPT MARK2 MARK3 MARK4 MASP2 MAST2 MAST3 MAST4 MASTL MATK MATN2 MBNL1 MBTPS1 MC1R MCHR1 MCL1 MCOLN1 MCOLN2 MCOLN3 MDM2 ME1 MELTF MERTK METAP1 METAP2 METRN MFAP1 MFGE8 MFNG MGAM MGAT4A MGLL MGMT MGP MGST1 MGST2 MGST3 MIF MINK1 MINPP1 MITF MKNK1 MKNK2 MLKL MLX MLYCD MME MMEL1 MMP1 MMP11 MMP14 MMP15 MMP17 MMP19 MMP24 MMP25 MMP28 MMP8 MMP9 MMRN1 MMRN2 MOK MPI MPL MPO MPZ MPZL3 MR1 MRGPRE MS4A1 MSLN MSR1 MST1 MTAP MTOR MUC1 MUC16 MUC4 MUC6 MVD MYDGF MYLK MYLK4 MYO3B NAAA NAALAD2 NAE1 NAGA NAGLU NAMPT NAPSA NAT1 NAXE NBL1 NCAM1 NCEH1 NCOA3 NCOR2 NCR1 NCR3 NCSTN NDFIP1 NECTIN1 NECTIN2 NECTIN3 NEGR1 NEK1 NEK10 NEK11 NEK3 NEK4 NEK6 NEK7 NEK8 NEK9 NELL2 NENF NETO2 NEU1 NFKB1 NFKBIA NGFR NID1 NID2 NISCH NKTR NLGN2 NLRP3 NMB NMT1 NMUR1 NOD1 NOD2 NODAL NOG NOS2 NOS3 NOTCH1 NOTCH2 NOTCH4 NPC1 NPPA NPTX2 NQO1 NQO2 NR1D1 NR1D2 NR1H2 NR1H3 NR1I2 NR1I3 NR2C1 NR2C2 NR2F6 NR3C1 NR3C2 NR4A2 NR6A1 NRBP1 NRG1 NRP1 NRXN1 NT5E NTN1 NTNG1 NTSR1 NUAK1 NUAK2 NUCB1 NUCB2 NUP210 NUP62 OAS1 OBSCN OCLN ODC1 OGA OLFM4 OLFML1 OLFML2A OLFML2B OLR1 OMG OPN1SW OPN3 OPRL1 ORM1 ORM2 OVCH1 OVGP1 OXER1 OXSR1 OXTR P2RX1 P2RX4 P2RX5 P2RX6 P2RX7 P2RY1 P2RY12 P2RY13 P2RY14 P2RY2 P2RY6 P3H1 P4HA1 P4HTM PAK1 PAK2 PAK4 PAK6 PAM PAOX PARM1 PARP1 PARP2 PARP3 PARP4 PASK PCOLCE PCOLCE2 PCSK5 PCSK6 PCSK7 PCYOX1 PCYOX1L PDCD1 PDCD1LG2 PDCD4 PDE1B PDE2A PDE3B PDE4A PDE4B PDE4D PDE5A PDE6B PDE6C PDE6D PDE6G PDE6H PDE7A PDE7B PDE8A PDE8B PDE9A PDF PDGFA PDGFB PDGFC PDGFD PDIA3 PDIA6 PDK1 PDZD2 PEAK1 PEPD PF4 PF4V1 PGD PGF PGGT1B PGLYRP1 PGLYRP2 PHKG1 PHKG2 PHOSPHO1 PI16 PI3 PIGF PIGK PIGT PIK3C2A PIK3C2B PIK3C3 PIK3CA PIK3CB PIK3CD PIK3CG PIK3IP1 PIK3R1 PIK3R4 PIM1 PIM3 PIN1 PINK1 PIP4K2B PIP4K2C PIP5K1A PIP5K1C PKD2 PKD2L1 PKD2L2 PKN1 PKN3 PLA2G12A PLA2G15 PLA2G2C PLA2G4A PLA2G4B PLA2G6 PLA2G7 PLAA PLAT PLAU PLAUR PLBD1 PLBD2 PLCG2 PLD1 PLD2 PLEK PLGLB1 PLGLB2 PLIN2 PLK1 PLK2 PLK3 PLOD1 PLSCR1 PLTP PLXNB1 PLXNC1 PMEL PMP22 PNMT PNP PODN POGLUT1 POLB POLD1 POLE POMC PON2 POR PPARA PPARD PPARG PPAT PPIA PPIB PPID PPIE PPIF PPIG PPIH PPIL1 PPIL2 PPIL3 PPIL6 PPM1B PPME1 PPOX PPP1CA PPP3CA PPP5C PPT1 PPWD1 PRADC1 PRB3 PRCP PREP PRF1 PRG4 PRKAA1 PRKAB1 PRKCA PRKCB PRKCD PRKCE PRKCH PRKCI PRKCQ PRKCSH PRKCZ PRKD1 PRKD2 PRKD3 PRKG1 PRKG2 PRLR PRMT3 PRNP PROC PROCR PROK2 PROS1 PROZ PRP4K PRPF4 PRR29 PRR4 PRRT3 PRSS1 PRSS22 PRSS3 PRSS33 PRSS36 PRSS53 PRTN3 PSAP PSEN1 PSEN2 PSENEN PSMA2 PSMA4 PSMA6 PSMA7 PSMB1 PSMB10 PSMB11 PSMB2 PSMB3 PSMB4 PSMB5 PSMB6 PSMB7 PSMB8 PSMB9 PSMG3 PSPN PTAFR PTGDR PTGDR2 PTGDS PTGER2 PTGER4 PTGES PTGFR PTGFRN PTGIR PTGS1 PTGS2 PTH2R PTK2 PTK2B PTK6 PTK7 PTP4A1 PTP4A2 PTPN1 PTPN11 PTPN12 PTPN13 PTPN2 PTPN22 PTPN7 PTPRA PTPRB PTPRC PTPRF PTPRG PTPRJ PTPRN PTPRS PTX3 PVR PXDN PXDNL PYGL PZP QDPR QPCT QSOX1 QSOX2 RAB35 RAD51 RAF1 RAMP1 RAMP3 RANBP2 RARA RARB RARG RASGRP3 RB1 RBBP9 RCE1 RECQL REG4 RELA RELT RET RETN REV3L RGS12 RHCE RHD RIOK1 RIOK2 RIOK3 RIPK1 RIPK2 RIPK3 RIPK4 RLN1 RLN2 RNASE1 RNASE2 RNASE3 RNASE6 RNASEH1 RNASET2 RNLS RNPEP ROCK1 ROCK2 ROR1 ROR2 RORA RORC RPN1 RPN2 RPS6KA1 RPS6KA2 RPS6KA4 RPS6KA5 RPS6KB1 RPS6KB2 RPS6KL1 RRM1 RRM2B RSPO4 RTN3 RTN4 RTN4R RTN4RL1 RXFP2 RXRA RYK RYR1 RYR2 S100A12 S100A13 S100A8 S100A9 S100B S1PR1 S1PR2 S1PR3 S1PR4 S1PR5 SAE1 SAMD1 SARAF SBK1 SCARB1 SCD SCD5 SCG5 SCGB1C1 SCGB3A1 SCGB3A2 SCN2B SCN3A SCN4A SCN5A SCN8A SCN9A SCNN1A SCNN1D SCP2 SCPEP1 SCRG1 SDC2 SDC4 SDR42E1 SECTM1 SELENOP SELENOS SELL SELP SELPLG SEMA3A SEMA3C SEMA4B SEMA4D SEMA6B SEMA7A SEMG1 SENP6 SENP7 SERPINA1 SERPINB1 SERPINB10 SERPINB2 SERPINB6 SERPINB8 SERPINB9 SERPINC1 SERPINE1 SERPINE2 SERPINF1 SERPINF2 SERPING1 SERPINI1 SF3B3 SFN SFRP1 SFRP2 SFRP5 SFTPB SFTPD SGK1 SGK2 SGK3 SGSH SHISA2 SIAE SIDT2 SIGLEC10 SIGLEC11 SIGLEC12 SIGLEC5 SIGLEC6 SIGLEC7 SIGLEC9 SIGMAR1 SIK1 SIK2 SIK3 SIRPA SIRPB1 SIRPG SIRT1 SIRT2 SIRT3 SLAMF1 SLAMF6 SLAMF7 SLAMF8 SLC11A2 SLC12A1 SLC12A2 SLC12A3 SLC12A4 SLC12A6 SLC12A7 SLC12A9 SLC15A2 SLC16A1 SLC18A1 SLC18A2 SLC19A1 SLC1A3 SLC1A7 SLC22A1 SLC22A14 SLC22A15 SLC22A16 SLC22A17 SLC22A3 SLC22A31 SLC22A4 SLC22A5 SLC24A1 SLC27A1 SLC27A4 SLC28A3 SLC29A1 SLC29A2 SLC29A3 SLC2A1 SLC2A4 SLC2A5 SLC39A6 SLC3A2 SLC40A1 SLC41A2 SLC44A1 SLC47A1 SLC4A1 SLC5A10 SLC5A11 SLC5A2 SLC5A3 SLC5A6 SLC5A9 SLC67A1 SLC6A12 SLC6A13 SLC6A16 SLC6A19 SLC6A20 SLC6A6 SLC6A9 SLC7A5 SLC7A7 SLC7A8 SLC9A1 SLC9A3 SLCO3A1 SLCO4A1 SLCO4C1 SLCO5A1 SLK SLPI SMAD3 SMC3 SMG1 SMN2 SMO SMPD1 SMPD2 SMPDL3A SMPDL3B SNAP23 SNAP29 SNCA SNRK SOAT1 SOAT2 SOD1 SOD2 SORD SPACA3 SPARC SPEG SPHK1 SPINK2 SPINT1 SPINT2 SPN SPOCK1 SPOCK2 SPON2 SPP1 SPX SQLE SRC SRD5A1 SRD5A3 SRGN SRM SRPK1 SRPK2 SSR1 SSTR3 ST14 ST3GAL1 ST3GAL2 ST3GAL3 ST3GAL4 ST6GAL1 STAT1 STAT3 STAT5A STAT5B STAT6 STIM2 STK10 STK11 STK17A STK17B STK24 STK25 STK3 STK32B STK32C STK33 STK35 STK36 STK38 STK38L STK39 STK4 STK40 STKLD1 STX1A STYK1 SUCNR1 SULT1A1 SULT1A2 SULT1B1 SULT2B1 SUMF1 SV2A SYK SYT15 TAB1 TAC3 TAC4 TACR2 TAF1A TAFA1 TAOK3 TAPBPL TARS1 TAS1R3 TBK1 TBXA2R TBXAS1 TCN1 TCN2 TDP1 TEC TECTA TEK TESK1 TESK2 TEX101 TEX14 TF TFF3 TFPI TFRC TG TGFA TGFB2 TGFB3 TGFBI TGFBR1 TGFBR2 TGFBR3 TGM1 TGM2 TGM3 THBD THBS1 THBS2 THBS3 THBS4 THNSL2 THRA THRB THSD1 TIE1 TIMP2 TIMP3 TK1 TK2 TKT TLK1 TLR1 TLR10 TLR2 TLR3 TLR4 TLR5 TLR6 TLR9 TM2D1 TM4SF1 TMED1 TMED10 TMED9 TMEM123 TMEM9B TMIGD2 TNF TNFAIP2 TNFAIP6 TNFRSF10A TNFRSF10B TNFRSF10C TNFRSF10D TNFRSF11A TNFRSF13B TNFRSF13C TNFRSF14 TNFRSF17 TNFRSF18 TNFRSF19 TNFRSF1A TNFRSF1B TNFRSF21 TNFRSF25 TNFRSF4 TNFRSF8 TNFRSF9 TNFSF10 TNFSF12 TNFSF13 TNFSF13B TNFSF14 TNFSF4 TNFSF8 TNIK TNK1 TNK2 TNKS TNKS2 TNNC1 TNXB TOP1MT TOP2B TOR2A TP53 TPBG TPCN1 TPCN2 TPH1 TPMT TPO TPP1 TPSAB1 TPSD1 TRAP1 TREM1 TRIB3 TRIO TRPC1 TRPC3 TRPC6 TRPM2 TRPM4 TRPM6 TRPM7 TRPV1 TRPV2 TRPV3 TRPV4 TRPV5 TRPV6 TSG101 TSHR TSPEAR TSPO TSSK4 TSSK6 TTBK2 TTK TTL TTN TUB TUBA1A TUBA1B TUBA1C TUBA4A TUBB TUBB1 TUBB2A TUBB2B TUBB4A TUBB6 TUBD1 TUBE1 TUBG2 TUFT1 TULP2 TULP3 TWSG1 TXK TXN TXNDC12 TXNRD1 TXNRD2 TXNRD3 TYK2 TYMP TYMS UBA2 UBA6 UBE2N UCHL1 UCHL3 UGCG UGGT1 UGT2B11 UGT2B17 UGT2B28 UGT8 UHMK1 ULBP2 ULK1 ULK2 ULK3 ULK4 UMPS UPK3A UPP1 UQCC3 USP47 USP7 UTP11 UTS2 VAMP1 VAMP2 VAMP8 VASH1 VCAM1 VCAN VCL VCP VDR VEGFA VEGFB VIM VIPR1 VIPR2 VIT VKORC1 VKORC1L1 VMO1 VN1R1 VPREB1 VRK1 VRK2 VSIG2 VSIR VSTM1 VWF WDR1 WDR5 WEE1 WFIKKN1 WNK1 WNK2 WNT10A WNT10B WNT11 WNT16 WNT3 WNT5B WNT7A XBP1 XCL1 XCL2 XCR1 XYLT1 YARS1 YES1 YWHAG ZAP70 ZP3

Column: 12035_2025_5221_MOESM1_ESM.xlsx-Supplment_Tab_3-Supplement_Tab_3_The_result_of_MR_analysis_for_SCZ
Genes (1234): A2M ABAT ABCA1 ABCC1 ABCC3 ABCC4 ABCC5 ABCG1 ABCG2 ABHD12 ABL2 ACACB ACKR1 ACP2 ACP3 ACP5 ACP6 ACTN4 ACVR1 ACVR2A ACVR2B ACVRL1 ADA ADAM10 ADAM28 ADAMDEC1 ADAMTS1 ADAMTS17 ADAMTS5 ADAMTS6 ADGRE2 ADGRE3 ADGRG1 ADGRG3 ADH5 ADHFE1 ADK ADM ADORA1 ADORA2B ADORA3 ADRB1 AEBP1 AGA AGER AHR AKR1B1 AKR1C1 AKR1C2 AKT1 ALCAM ALDH16A1 ALDH1A1 ALDH1B1 ALDH2 ALDH5A1 ALDH8A1 ALDH9A1 ALOX5 ALOX5AP ALPL AMH AMPD3 AMY2B ANG ANGPT1 ANKK1 ANPEP ANTXR2 ANXA1 AOAH APAF1 APEX1 APH1B APOBEC3A APOBEC3G APP ARNT ARSA ARSG ATG4C ATP1A4 ATP1B1 ATP1B2 ATP7B ATRAID AXIN2 AZIN1 B4GALT1 BACE1 BACE2 BAMBI BCAT1 BCR BICD1 BLK BLM BMP6 BMP8A BMPR2 BPI BRD2 BRSK1 BST1 BTN3A1 BTN3A2 BTN3A3 C1QA C1QB C1QC C1QTNF6 C1RL C2 C3AR1 C4B C4BPA C4BPB C5 CA2 CA6 CA8 CACNA1E CACNA2D3 CACNB2 CACNB3 CACNB4 CALCRL CALM3 CALU CAMK1D CAMK2D CAMK4 CAMKK2 CAPN1 CAPN2 CAPNS1 CAPZA2 CARM1 CASP1 CASP3 CASP7 CASP8 CASP9 CAT CBLN3 CBR1 CBR3 CCDC3 CCL23 CCL5 CCN2 CCNA1 CCND1 CCND3 CCR1 CCR2 CCR3 CCR4 CCR5 CCR6 CCR8 CCR9 CCRL2 CD101 CD109 CD14 CD151 CD163L1 CD164 CD1A CD1B CD1C CD1E CD200R1 CD207 CD226 CD244 CD27 CD300A CD300C CD300E CD300LB CD300LD CD300LF CD302 CD33 CD36 CD37 CD4 CD40 CD44 CD47 CD5 CD52 CD53 CD55 CD59 CD6 CD63 CD82 CD83 CD84 CD86 CD9 CD93 CD96 CDA CDC25B CDC42 CDC42BPA CDC42BPB CDC7 CDCP1 CDH1 CDH13 CDH2 CDK10 CDK13 CDK19 CDK5R1 CDKL1 CDKN1A CEL CELA1 CELSR2 CELSR3 CETP CHI3L1 CHI3L2 CHIT1 CHRFAM7A CHRNA10 CHRNB1 CHRNE CHST11 CHST13 CHST2 CHSY1 CISD1 CLCF1 CLCN1 CLEC10A CLEC3B CLEC4C CLK4 CLSTN1 CMKLR1 CNGA1 CNP CNR1 COCH COL10A1 COL13A1 COL18A1 COL23A1 COL24A1 COL26A1 COL27A1 COL4A1 COL5A3 COL6A1 COL6A2 COL9A2 COL9A3 COLQ COMT COQ8A CORIN CPA3 CPA5 CPM CPQ CPT1A CPT1B CPT2 CR1 CR1L CRB2 CREG1 CRELD2 CRIM1 CRISP2 CRISP3 CRISPLD2 CRTAM CRTAP CRY2 CSF1R CSK CSNK1E CSNK1G1 CSNK1G3 CST3 CST7 CTBS CTLA4 CTSA CTSB CTSC CTSD CTSF CTSG CTSH CTSK CTSS CTSW CTSZ CX3CR1 CXCL1 CXCL10 CXCL16 CXCL5 CXCR6 CYB5R3 CYP1B1 CYP21A2 CYP26B1 CYP27A1 CYP2E1 CYP2J2 CYP2U1 CYP4F12 CYP4F3 CYP4V2 CYTL1 DAGLB DAPK1 DCLK2 DCPS DDO DDOST DDR1 DEAF1 DEFA3 DHFR DHRS1 DHRS12 DHRS13 DHRS4 DHRS7 DHRS9 DKK3 DLK1 DMPK DNASE1L3 DPEP2 DPYD DST DSTYK DUSP3 DYRK4 EBPL ECE1 ECM1 ECRG4 EDEM2 EDN1 EDN3 EFEMP2 EFTUD2 EGFL8 EGLN2 EGLN3 EIF2AK2 EIF2AK4 EIF4E ENC1 ENGASE ENPP2 ENPP3 ENTPD1 ENTPD6 EP300 EPAS1 EPDR1 EPHA1 EPHA4 EPHB1 EPHB2 EPHB3 EPHB4 EPHB6 EPHX2 EPOR ERAP1 ERCC5 ERO1A ESR2 EXTL2 F11R F13A1 F2R F2RL1 F2RL3 F5 FAAH FAM3B FARS2 FAS FBLN5 FBN2 FBP1 FCER1A FCGBP FCGR2B FCGR2C FCGR3B FCGRT FCN1 FCRL1 FCRL3 FCRL5 FCRLA FDFT1 FES FFAR3 FFAR4 FGFBP2 FGFR1 FGFR2 FGFRL1 FGL2 FKBP11 FKBP15 FKBP1A FKBP9 FKRP FLT1 FMO4 FN1 FNTB FOLR3 FPR1 FPR2 FPR3 FST FSTL1 FUCA1 FXYD2 FYN FZD3 GAA GABBR1 GALC GALNT1 GAPDH GAS6 GBA2 GCLC GFM1 GFM2 GFPT1 GGCX GGH GGPS1 GGT7 GHRL GLB1 GLO1 GNAS GNLY GNPTG GPA33 GPD2 GPM6A GPNMB GPR141 GPR160 GPR162 GPR18 GPR19 GPR25 GPR27 GPR35 GPR65 GPR83 GPR84 GPX3 GPX4 GPX7 GRIK1 GRIK3 GRIK4 GRK4 GRK5 GRN GSK3B GSN GSR GSS GSTA4 GSTK1 GSTM1 GSTM2 GSTM3 GSTM4 GSTM5 GSTO1 GSTO2 GSTT1 GSTZ1 GUCY2C GYPC GYPE GZMB GZMK H1-0 H1-2 H3-3A H3C2 H3C6 H4C5 H4C8 H6PD HCAR1 HCAR3 HCK HDAC4 HEBP1 HKDC1 HLA-A HLA-B HLA-C HLA-DOB HLA-DPA1 HLA-DPB1 HLA-DQA2 HLA-DRB1 HLA-DRB5 HLA-G HLCS HNMT HP HPD HPGD HPSE HS3ST1 HSD17B11 HSD17B14 HSD17B7 HSD3B7 HSP90AA1 HSPA1B HSPG2 HTRA1 HTRA3 HYAL3 IARS1 ICAM1 ICAM3 ICMT ICOS ICOSLG IDO1 IFIT1 IFNAR1 IFNAR2 IFNGR1 IFNGR2 IGF1R IGF2R IGFBP3 IGFBP4 IGFBP7 IGSF11 IK IL10 IL10RB IL11RA IL12RB1 IL12RB2 IL15 IL15RA IL16 IL17RC IL18 IL18R1 IL18RAP IL1R1 IL1R2 IL1RN IL2RA IL32 IL33R IL7R ILK IMPA1 IMPA2 INHBB IRAK2 IRAK3 IRAK4 ITGA1 ITGA2 ITGA4 ITGA6 ITGA9 ITGAD ITGAL ITGAV ITGAX ITGB2 ITGB5 ITGB7 ITIH2 ITIH4 ITK ITLN1 ITM2B ITPR1 ITPR2 ITPR3 IVNS1ABP JAM3 JAML JUN KALRN KAT2B KBTBD11 KBTBD2 KCNA3 KCNC3 KCNE1 KCNJ15 KCNJ2 KCNK17 KCNK6 KCNMA1 KCNN4 KCNQ5 KCNT1 KDM1B KDM4C KHK KIR2DS4 KIR3DL2 KL KLF5 KLHL12 KLHL20 KLHL23 KLHL24 KLHL27 KLHL29 KLHL3 KLHL30 KLHL35 KLHL36 KLHL5 KLHL7 KLHL8 KLHL9 KLKB1 KLRB1 KLRC1 KLRC2 KLRD1 KMO KSR1 KYNU LACTB LAIR2 LAMA5 LAMC1 LAMC3 LAP3 LATS2 LCAT LEPR LGALS1 LGALS3BP LGALS8 LGALS9 LGMN LGR4 LGR6 LIG1 LILRA1 LILRA4 LILRB1 LILRB4 LIMK1 LINGO2 LIPA LIPC LIPN LMAN1 LMCD1 LMTK1 LNPEP LOXL2 LOXL3 LPAR1 LPAR2 LPAR5 LPL LRRK2 LRRN1 LRRN3 LTA LTA4H LTB4R LTBP2 LTBP3 LTBP4 LY75 LY86 LY96 LYG1 LYZ M6PR MAN2B1 MAP2K1 MAP2K5 MAP3K1 MAP3K11 MAP3K12 MAP3K2 MAP3K6 MAP4K1 MAP4K5 MAPK13 MAPK14 MAPK8 MAPK9 MAPKAPK3 MAPKAPK5 MARK3 MARK4 MAST3 MAST4 MASTL MATN2 MBNL1 MBTPS1 MC1R MCHR1 MCOLN2 MCOLN3 MDM2 MERTK METAP1 METAP2 MFGE8 MGLL MGMT MGP MGST1 MGST2 MGST3 MINK1 MKNK1 MLKL MME MMP1 MMP17 MMP24 MMP9 MMRN1 MPI MPZL3 MR1 MSR1 MST1 MUC4 MYDGF MYLK4 MYO3B NAAA NAE1 NAGA NAGLU NAT1 NAXE NBL1 NCAM1 NCEH1 NCOA3 NCOR2 NCSTN NDFIP1 NECTIN2 NECTIN3 NEK1 NEK11 NEK3 NEK6 NELL2 NENF NFKB1 NFKBIA NKTR NLRP3 NMB NMT1 NMUR1 NOD1 NOD2 NOS3 NOTCH4 NPC1 NQO2 NR1D2 NR1H3 NR2F6 NRBP1 NRG1 NRP1 NRXN1 NT5E NTNG1 NTSR1 NUAK1 NUAK2 NUCB2 NUP62 OAS1 OBSCN OLFM4 OPN1SW OPN3 OPRL1 ORM1 ORM2 OVGP1 OXER1 P2RX4 P2RX7 P2RY12 P2RY13 P2RY14 P3H1 P4HTM PAK4 PAM PARP1 PARP2 PARP4 PASK PCSK5 PCSK6 PCSK7 PCYOX1 PCYOX1L PDCD1LG2 PDCD4 PDE1B PDE2A PDE3B PDE4D PDE5A PDE6H PDE7A PDE9A PDF PDGFB PDGFC PDGFD PDK1 PF4V1 PGGT1B PHOSPHO1 PI16 PI3 PIGK PIK3C2A PIK3CG PIK3IP1 PIK3R1 PIM3 PINK1 PIP4K2B PIP4K2C PKD2 PKD2L1 PKN1 PKN3 PLA2G4B PLA2G6 PLA2G7 PLAUR PLBD1 PLCG2 PLD1 PLD2 PLEK PLGLB1 PLIN2 PLOD1 PLSCR1 PLTP PLXNC1 PMP22 PNP PODN POGLUT1 POMC PON2 POR PPARG PPIE PPIG PPIL1 PPIL2 PPIL3 PPME1 PPOX PPP3CA PPP5C PPT1 PPWD1 PRADC1 PRCP PREP PRG4 PRKAB1 PRKCA PRKCB PRKCE PRKD1 PRKD2 PRKD3 PRLR PROC PROCR PROK2 PRPF4 PRR4 PRRT3 PSEN1 PSEN2 PSMA2 PSMB1 PSMB3 PSMB8 PSMB9 PTGDR PTGER2 PTGER4 PTGES PTGFR PTGFRN PTGIR PTH2R PTK2B PTPN1 PTPN12 PTPN2 PTPN22 PTPN7 PTPRB PTPRJ PVR PXDN PYGL PZP QDPR QPCT QSOX1 RAF1 RAMP3 RASGRP3 RBBP9 RELT RGS12 RHD RIOK1 RIOK3 RIPK1 RIPK2 RIPK4 RNASE1 RNASE2 RNASE3 RNASE6 RNASET2 RNLS RNPEP ROCK2 ROR2 RORA RPS6KA1 RPS6KA2 RPS6KA4 RPS6KA5 RPS6KB2 RRM1 RRM2B RSPO4 RTN4 RYR1 S100A12 S100A13 S100A9 S100B S1PR1 S1PR3 S1PR5 SARAF SCARB1 SCGB3A1 SCGB3A2 SCN2B SCN9A SCP2 SDC2 SELL SELPLG SEMA3A SEMA4B SEMA4D SEMG1 SENP6 SENP7 SERPINA1 SERPINB1 SERPINB10 SERPINB2 SERPINB6 SERPINB8 SERPINB9 SERPINE1 SERPINE2 SERPING1 SERPINI1 SFRP2 SFTPD SGK1 SGSH SHISA2 SIDT2 SIGLEC10 SIGLEC11 SIGLEC12 SIGLEC5 SIGLEC6 SIGMAR1 SIRPB1 SIRPG SIRT1 SLAMF7 SLAMF8 SLC12A1 SLC12A2 SLC12A4 SLC12A6 SLC12A7 SLC12A9 SLC15A2 SLC18A1 SLC19A1 SLC1A7 SLC22A1 SLC22A15 SLC22A16 SLC22A17 SLC22A31 SLC22A4 SLC22A5 SLC27A1 SLC28A3 SLC29A1 SLC29A3 SLC2A5 SLC40A1 SLC44A1 SLC47A1 SLC5A11 SLC5A6 SLC67A1 SLC6A6 SLC7A5 SLC7A7 SLC7A8 SLC9A3 SLCO3A1 SLCO4C1 SLK SLPI SMPD2 SMPDL3A SNAP29 SNCA SOAT1 SOD2 SORD SPACA3 SPARC SPHK1 SPINK2 SPINT1 SPINT2 SPOCK2 SPON2 SPP1 SPX SRC SRD5A1 SRD5A3 SRGN SRPK1 SSR1 SSTR3 ST3GAL1 ST3GAL4 ST6GAL1 STAT6 STIM2 STK10 STK17B STK24 STK32C STK33 STK39 SULT1A1 SULT1A2 SUMF1 SYK TAF1A TAPBPL TBK1 TBXAS1 TCN2 TEC TEK TESK2 TFF3 TFRC TG TGFA TGFB3 TGFBI TGFBR2 TGFBR3 TGM1 THBD THBS1 THBS2 THBS3 THNSL2 THRA TIMP2 TK2 TKT TLR10 TLR3 TLR4 TLR5 TLR6 TM2D1 TMEM9B TNF TNFAIP6 TNFRSF10A TNFRSF10B TNFRSF9 TNFSF10 TNFSF12 TNFSF13 TNFSF4 TNFSF8 TNIK TNKS2 TNXB TPCN2 TPH1 TPMT TPP1 TRAP1 TREM1 TRIB3 TRIO TRPC3 TRPC6 TRPM6 TRPM7 TRPV2 TRPV4 TRPV6 TSHR TSPO TUBB2A TUBB6 TUBG2 TWSG1 TXK TXN TXNDC12 TXNRD1 TXNRD2 TYK2 TYMP UGCG UGGT1 UGT2B11 UHMK1 ULK3 ULK4 UMPS UPK3A UPP1 USP47 UTP11 UTS2 VAMP1 VAMP2 VAMP8 VASH1 VCL VCP VDR VEGFA VEGFB VIM VIPR1 VIT VKORC1L1 VRK2 VSIG2 VSIR VSTM1 VWF WDR1 WEE1 WNK2 WNT11 WNT7A XBP1 XCL1 XCL2 XYLT1 YWHAG ZAP70 ZP3

Column: 12035_2025_5221_MOESM1_ESM.xlsx-Supplement_Tab_4-Supplement_Tab_4_Significantly_pharmacological_target_genes_of_MR; 12035_2025_5221_MOESM1_ESM.xlsx-Supplment_Tab_5-Supplement_Tab_5_The_result_of_colocalization_analysis
Genes (46): ACKR1 AKT1 BTN3A2 C4B CACNB3 CD40 CD53 CPA3 CSNK1G1 CTSS CYP21A2 DPEP2 ECE1 EDEM2 FGFR1 FST HEBP1 HLA-C ICAM1 IGFBP4 IK KAT2B KLHL8 MAP4K5 MMP24 NAGA NMB NMT1 OPN3 PARP1 PCSK6 PIP4K2B PLA2G6 PLBD1 PRKCE PTK2B QDPR SERPING1 SIGLEC11 SIRPG SOAT1 SRD5A1 TLR6 TPP1 TXNRD1 VCP

Column: 12035_2025_5221_MOESM1_ESM.xlsx-Supplment_Tab_6-Supplement_Tab_6_The_results_of_SMR_analysis; 12035_2025_5221_MOESM1_ESM.xlsx-Supplment_Tab_6-Unnamed_2
Genes (119): A2M ACAD10 ACOT2 ACOT4 ADPRH AFG2B AGRP AMH ANP32B ANPEP ARL16 ATG7 ATP13A1 ATP6V0D1 BEND7 BLOC1S6 C12orf43 C16orf86 CCNA2 CDC26 CDR2 CERT1 CFAP161 CLCN6 CLIC4 CNPY4 COA7 COBLL1 CORO1C CRYBG2 CSNK1G1 CTNNB1 CTSK DDR1 DDX17 DDX59 DELE1 DHX36 DHX38 DPP9 DSTYK EFCAB5 FES FHL3 FZD7 GAL3ST4 GATM GMIP GOLT1B GPSM2 HK1 HLA-DQA2 HLA-DRB1 HLA-DRB5 HMBS IL4 ILF3 ILRUN ING1 ITGA3 ITGB7 KLHL35 LIPA LPL LTBP4 LY6G6C LYRM7 MANBA MAP3K11 MAPKAPK5 MATCAP2 MBOAT2 MST1 MYH7B NFKB1 OTUD3 PARS2 PCNX3 PDK4 PHETA1 PLAUR PNPO POLR3E PPM1N PPP2R2D PSAP RILPL2 RIN1 RPS9 S100A10 SAAL1 SCARB1 SETDB1 SMIM29 SRRM5 SSH2 STK11 STN1 SUN2 TBXAS1 TMEM116 TMEM94 TP53INP1 TRIM65 TSEN54 UBE2Q2 UBN1 UNK UTP11 VAMP8 VEGFA XPO6 ZDHHC1 ZMYND12 ZNF100 ZNF257 ZNF3 ZNF430 ZNG1A
